Paper: PMC9856098
Gene lists read by software from the paper's tables and supplementary files (Rummagene). Names were converted to human gene symbols, whatever the organism studied; row order is not kept.

Column: biology-12-00140.nxml--Sequence
Caption: G and the real R is 7; see the Brachydactyly type D network in **Table 6**  Examples of generated sequences (G) and real ones (R). Only the first eleven proteins are shown to simplify the tableTHY1BMP2TMED10RAC2RAC3SNCAFUSLEPZFAND3
Genes (5): ACTB, INS, OTOF, PIGG, SOD1

Column: biology-12-00140.nxml--Unnamed_3
Genes (6): ALB, FSCN1, MPPE1, MYO6, SLC2A2, SYT1

Column: biology-12-00140.nxml--Unnamed_4
Genes (6): DCTN1, FMN1, FSCN1, GAPDH, GCG, PGAP1

Column: biology-12-00140.nxml--Unnamed_5
Genes (5): ACTG1, CANX, CD59, HNF4A, PSEN1

Column: biology-12-00140.nxml--Unnamed_6
Genes (8): ALB, CDH23, GDAP1, INS, NOTCH3, PIGZ, PPARG, RAB7A

Column: biology-12-00140.nxml--Unnamed_7
Genes (8): AKT1, GNAS, INS, MYO7A, NEFL, PIGQ, PPARG, RAB5A

Column: biology-12-00140.nxml--Unnamed_8
Genes (8): BMP2, DCTN1, DIAPH3, GCK, IHH, PAX4, PIGT, YARS1

Column: biology-12-00140.nxml--Unnamed_9
Genes (9): AKT1, CDC42, IL10, KIF5A, PGAP2, RHOA, STX16, WAS, ZFAND3

Column: biology-12-00140.nxml--Unnamed_10
Genes (9): CD55, DIAPH1, DYNC1H1, GNAS, IL6, PAX4, RHOA, RPS3, YARS1

Column: biology-12-00140.nxml--Unnamed_11
Genes (9): ADIPOQ, CD4, DIAPH1, GLIS3, HSPA4, KIF5A, RAC3, RER1, SNCA

Column: biology-12-00140.nxml--Unnamed_12
Genes (9): BMP2, FUS, LEP, RAC2, RAC3, SNCA, THY1, TMED10, ZFAND3
